Paper: PMC11007064
Source: Rummagene, which extracts columns of genes from supplementary tables. Genes are given as human symbols even where the study used another organism, and not in the table's order.

Column: DataSheet_2.pdf-1-Name
Genes (8): IFIT3, IFIT2, IFIT1, GAPDH, IFNA1, IFNB1, CDKN2A, GATA4
